Paper: PMC8439278
Gene lists read by software from the paper's tables and supplementary files (Rummagene). Names were converted to human gene symbols, whatever the organism studied; row order is not kept.

Column: Data_Sheet_1.xlsx-Supplementary_Table_2-Unnamed_2
Caption: of Nanjing Medical University. The basic characteristics of the included participants are summarized in **Supplementary Table 1**  Click here for additional data file
Genes (60): DGKB TMEM154 ETS1 C2CD4A MC4R PLEKHA1 HMG20A IGF2BP2 WSCD2 MNX1 USP48 KSR2 ZNF257 SLC30A8 FTO TLE1 DGKD RASGRP1 INAFM2 SINHCAF MAEA GCK GPSM1 ZMIZ1 GLIS3 GRB14 PRC1 TCF7L2 WFS1 TMEM18 CDKAL1 PSMD6 ANKRD55 HNF1A ATP8B2 MLX RNF6 ANK1 NUS1 KCNK16 GIPR KL KLHL42 UBE2E2 SLC1A2 ZZEF1 SLC35D3 ITGA1 AUTS2 GP2 NFATC2 SCTR AP3S2 PPARG GCKR HNF4A FAF1 SPRY2 EPC2 VPS26A
